Gene lists read by software from the paper's tables and supplementary files (Rummagene). Names were converted to human gene symbols, whatever the organism studied; row order is not kept.

Genes (273): ABCC9, ABLIM1, ACADVL, ACD, ADD1, ADIRF, ADSS1, AGL, AGO2, AKAP11, AMH, ANAPC7, ANGPTL2, ANKIB1, APLP1, APOO, ARRDC4, ASPHD2, AXIN2, BANP, BMP2, BNIP3, BRD2, BTBD8, BYSL, C1QTNF1, CADM4, CASC3, CBR4, CCDC34, CCDC66, CCNG1, CCSAP, CCT7, CDC42BPG, CDH18, CENPC, CEP128, CEP152, CETN3, CHEK1, CHORDC1, CHPF2, CIC, CLHC1, CLOCK, CLSTN3, COL2A1, CORIN, CPZ, CSRP1, CTPS1, CUTA, CYFIP2, DAAM2, DBNL, DCBLD2, DCLRE1C, DHRS11, DLG5, DNAAF4, DNAJC7, DNM1, DOT1L, EDN1, EEF1A1, EIF2AK2, EIF3E, EIF4E, ELK3, ELL, EMC2, EML4, ENDOG, ENPP4, EPB41L4B, ERLIN1, ESYT1, FAM161A, FAM171B, FAM204A, FNIP1, GABPA, GBGT1, GFER, GIGYF2, GLIPR1, GMPR2, GNAQ, GNPAT, GTF2H3, GXYLT1, HAUS6, HDAC1, HDHD5, HDIP1, HIF1AN, HSD17B10, IBTK, IGFALS, IL1R2, INPP5F, INPP5J, INSIG1, INTS4, INVS, IQSEC1, IST1, IWS1, KCMF1, KCNJ3, KDM3B, KIF2C, KISS1, KLHL8, KLK4, KLK6, KLRG1, L3MBTL3, LAMC3, LARP1B, LAS1L, LCK, LDOC1, LIMK2, LPCAT1, LTC4S, LTO1, MASTL, ME2, MED19, METTL22, MICU3, MIMS1, MLLT10, MRM3, MRPS6, MSANTD1, MSL2, MTDH, MTHFD2, MTMR6, MYB, NAPG, NDRG3, NDUFB6, NEB, NEBL, NIPAL2, NLGN1, NR1D1, NT5C2, NUDT9, NUP54, NUP85, OSER1, OSGIN2, P4HA3, PABIR2, PACRGL, PALM3, PARN, PDZD2, PFKM, PGM1, PGM2L1, POF1B, POLR2G, PPARA, PPME1, PPP4R4, PRCC, PRKCD, PRPH, PRR7, PTN, PUM2, R3HDM1, RAB23, RAD17, RARA, REX1BD, REXO4, RNF112, RNF121, RNF216, RNF34, SAFB, SASS6, SAYSD1, SCRG1, SDC1, SENP1, SERTAD1, SETD5, SFPQ, SHISAL2B, SLC1A6, SLC35F5, SLC6A2, SLC6A3, SLC7A1, SLX4IP, SMURF2, SNAPC4, SOAT1, SPCS1, SPRTN, SPTBN2, SRP68, SSPN, STRN4, SWT1, SYNPO, TACC2, TADA1, TARBP1, TASP1, TBC1D4, TBC1D5, TBX5, TCEA3, TCF19, TCFL5, TERF1, TFRC, TGIF2, THRA, TIMP2, TLCD1, TMEM132A, TMTC1, TNIP1, TSHZ2, TTC13, TTC39C, TUBG1, UBA52, UBAP2L, UBE2B, UBE3A, UBXN1, UGGT1, UNK, UQCRC1, USP22, USP28, USP38, VPS45, WDFY3, WDHD1, WWC1, WWP1, WWTR1, XPR1, XYLT1, YAE1, ZFP30, ZKSCAN5, ZNF276, ZNF282, ZNF296, ZNF410, ZNF445, ZNF496, ZNF512B, ZNF518A, ZNF518B, ZNF598, ZNF654, ZNF667, ZNF830, ZWILCH
Column: mmc2.xlsx-Sheet1-Table_S2_DC_characteristic_genes_for_different_gene_sets
Caption: Supplementary Table S2DC characteristic genes for different gene sets

Genes (462): ABCD3, ACAA2, ACADS, ACP5, ACSL5, ACYP1, ADAMTS2, ADCY2, ADGRG2, ADGRG6, ADNP, AEBP2, AGPAT3, ALDH18A1, ANGEL2, ANGPT1, ANKFY1, ANXA11, ANXA4, APBB1IP, APLP2, ARIH1, ARL5B, ARSJ, ASXL2, ATAD5, ATE1, ATF6, ATP10A, ATR, ATXN2, BBS4, BCAP31, BCAS3, BCAS4, BET1L, BMS1, BNIP2, BRIP1, BTG2, C1D, C1QB, C2CD5, C2orf76, C4orf33, C7, CAB39, CACNA1A, CAMK4, CAMSAP2, CASP7, CCDC124, CCDC138, CCDC186, CCDC28B, CCDC88C, CCDC9, CCL11, CCL21, CCP110, CD200, CD276, CD9, CDC14A, CDC5L, CDH10, CDKAL1, CEBPA, CEP57, CEP78, CFAP100, CHP2, CHRNE, CHUK, CIB2, CLEC11A, CLIP4, CMIP, CMSS1, CMTM7, CNOT6, CNOT6L, CNST, CNTLN, CNTN3, COMP, COPA, COPB1, COPS4, COPS7B, CRISPLD1, CRNKL1, CRPPA, CRYBG2, CTCF, CTTN, CXCL12, DAPK1, DBI, DCTPP1, DDAH2, DDHD2, DDIT4, DDX39A, DENR, DHCR24, DHX37, DHX8, DICER1, DIXDC1, DKC1, DMTF1, DNAJA4, DNAJB14, DNAJC13, DNMT1, DOCK11, DOCK5, DOP1B, DORIP1, DRC11, DUSP9, E2F8, EBF3, ECI2, EEIG2, EGLN1, EHMT1, EIF2B5, EIF3A, EIF4E2, ELK4, ELOVL4, EMC7, ERCC1, ERF, ERLEC1, ERRFI1, ESM1, ESYT2, ETAA1, ETV5, EXOC2, EXOSC4, EXT2, EYA1, FAM117B, FAM149A, FAM241B, FAM8A1, FAP, FBP2, FBXO5, FEM1C, FLNB, FMOD, FOLH1, FREM2, FRRS1, FRY, FTO, GADD45A, GALNT17, GALNT18, GARRE1, GCLC, GDPD5, GGA2, GNG12, GNL1, GOLM1, GRAMD2B, GRIPAP1, GRK5, GRSF1, GTF3C1, HCN1, HDAC5, HINT2, HLX, HMCN1, HMX2, HOXC8, HPGD, HRC, HSD17B7, ICAM1, IFIT5, IL17RC, INSYN1, INTS6L, ITGB4, ITGB6, JADE3, JARID2, KANK2, KBTBD4, KCNC4, KCTD3, KDM2A, KDM3A, KDM4C, KDM6A, KHDC4, KIAA0232, KIF13A, KIFC1, KLHL24, KMT2E, KNTC1, KRT23, LAMP2, LCMT1, LEF1, LENG8, LEO1, LINGO1, LMBRD1, LMOD1, LRRCC1, LUC7L, LUZP1, LY96, MAP3K20, MARVELD3, MBTPS1, MCM3AP, MCM4, MCTP2, MEAF6, MED29, MEIOB, METTL26, MICAL2, MICU2, MIDN, MIGA1, MIPOL1, MKKS, MLF1, MMP11, MND1, MPHOSPH9, MPPED2, MRE11, MRPL55, MSH3, MT4, MTOR, MTRF1, MYL2, MYO1E, NAA25, NACC2, NDUFB9, NDUFS5, NDUFV1, NELFE, NEO1, NF1, NGEF, NICOL1, NIPAL3, NKTR, NOL11, NRN1, NSD3, NT5C, NTNG1, NUBP1, NUCB2, NUP153, ODF2, OGFR, ORC1, ORMDL1, PABPN1, PARP4, PARPBP, PCDH17, PCNX4, PDE9A, PDGFD, PHACTR2, PHF19, PIBF1, PJA2, PKP1, PLCB1, PLK4, PLXNA2, POC5, POLA1, POLQ, PPARGC1B, PPM1B, PPM1D, PPP1R10, PPP2R1B, PPP2R3C, PPP2R5D, PPP3CB, PPP4R1, PRICKLE1, PRKAR1B, PRMT2, PRPF40B, PRR5L, PRRC2C, PRXL2A, PSAT1, PSMB1, PSMB4, PTGFRN, PTK6, PTPN1, PTPN12, PTPRK, PTPRM, PUF60, PUM1, PURB, PUS7, PYM1, R3HCC1L, RAB15, RAB3A, RAB7A, RABGAP1, RABGAP1L, RACGAP1, RACK1, RALGAPB, RALGPS2, RAPGEF2, RASA2, RBM22, RBP4, RBPMS, RCAN1, RECQL, RETSAT, RFC4, RHOB, RIC3, RIMOC1, RNF111, RPAP3, RPRD2, RPS6KC1, RPS9, RSBN1, RUFY2, RUFY3, RWDD4, S100A12, SBSPON, SCARB1, SCUBE1, SCYL1, SDF4, SEC24B, SEC61G, SEMA6A, SERINC3, SERPINB10, SESN2, SF3A2, SF3B2, SF3B6, SH2D4B, SH3RF2, SIK2, SIN3B, SLC14A1, SLC25A6, SLC27A6, SLC39A7, SLC9A9, SLCO3A1, SLFNL1, SMARCA4, SMARCD1, SMTN, SMTNL2, SMYD2, SNX18, SON, SOX5, SP1, SPATS2L, SPG11, SPIRE1, SPNS1, SSC5D, SSR4, STBD1, STC1, STIM2, STMN2, STOML2, STRAP, STX19, SUCO, SUPT20H, TAB3, TACR3, TACSTD2, TANC2, TASOR2, TBC1D10A, TBC1D9B, TBCC, TEAD1, TGS1, THSD4, TIMELESS, TM6SF1, TMEM102, TMEM150C, TMEM258, TMEM33, TNN, TNS1, TOB2, TOR1AIP1, TP53BP1, TP53BP2, TRAM1, TRDMT1, TRIM33, TTC1, TUBGCP5, UBE2J2, UBE2R2, UBE4A, UBFD1, UBR2, UPF3A, USP12, USP54, UTP25, VASP, VCP, VCPIP1, VEZT, VIT, VPS36, VWA8, WNT11, XIAP, XPO7, YLPM1, YPEL2, YWHAE, ZCCHC8, ZFAND5, ZFR, ZNF184, ZNF217, ZNF260, ZNF470
Column: mmc2.xlsx-Sheet1-Unnamed_1
Caption: Supplementary Table S2DC characteristic genes for different gene sets

Genes (324): AACS, AADACL2, ACACA, ACADL, ACBD5, ACLY, ACP7, ACSF3, ADIPOR2, AFF3, AFG2A, ALDH1L2, AMOTL2, ANAPC13, ANKMY2, APEX2, ARHGAP20, ARHGDIG, ARL6IP5, ARMC8, ASXL3, ATG2B, ATP13A3, ATP8A1, ATXN2L, AUTS2, BBOX1, BDKRB2, BTBD1, BTBD10, C17orf75, C1QA, C1QL3, CAB39L, CABCOCO1, CAPG, CAPN2, CBL, CBR3, CCNT1, CCNT2, CCT2, CD36, CDCA7, CDH3, CDK14, CDK4, CENPI, CENPT, CEP55, CFL2, CGGBP1, CHCHD5, CHM, CHMP2B, CIART, CLNS1A, CLPX, CNOT1, CNOT2, CNOT4, CNTN4, CNTRL, COL5A2, CSDE1, DACT1, DGKH, DHDH, DLG3, DOCK6, DPP6, DR1, DUSP5, DUSP7, EIF2AK1, EIF3D, EIF3G, EIF3L, ELP1, EMID1, EML1, ENAH, EOGT, EP300, EPB41L2, EPHB4, EPHX1, ERAP2, ESRRG, EVC2, EZH2, FAIM2, FAM13B, FAM171A1, FAM181B, FAM184A, FANCM, FGFR4, FHDC1, FKBPL, FN3KRP, FOXN3, FRAS1, FRAT1, FUOM, GABRP, GALNT14, GALNT5, GATA2, GCLM, GID8, GLYR1, GPAA1, GPN3, GPRC5B, GRB14, GRK2, GZF1, HACD2, HAVCR2, HEPHL1, HSPD1, HTATSF1, HUNK, IGDCC3, IGFLR1, IL13RA1, IL1RAP, ILKAP, INCENP, ING4, INPP5B, INSC, JUP, KATNIP, KCNK12, KIAA0586, KIAA1671, KIF14, KIF3A, LASP1, LEMD3, LIG1, LIMCH1, LITAF, LOXL1, LRAT, LTBP3, LTBP4, MAP3K4, MAPK8IP3, MAPKAPK2, MARCKSL1, MARK3, MATN4, MBTD1, MC4R, MCM10, MEIS1, MGRN1, MICALL1, MINK1, MMADHC, MMP7, MON2, MOV10, MRPL16, MRPL22, MRPL27, MRPS10, MSMO1, MYG1, MYL11, NAB2, NAMPT, NBN, NDC1, NDP, NDUFAB1, NDUFB10, NFE2L2, NFIL3, NFKB1, NMB, NOG, NPC2, NRDC, OGT, P4HB, PANK3, PDGFC, PDLIM4, PEPD, PEX13, PEX7, PGRMC2, PHF23, PHLDB3, PIK3R3, PITPNA, PITPNB, PKP4, PLXNB1, PMS2, PNISR, PODXL2, POLR3B, POLR3D, PPP1R18, PPP1R21, PPP4R2, PSD3, PSMC5, PSMD11, PSME3IP1, PSMG4, PTBP3, PTGS2, RAB40B, RANBP9, RAPGEF5, RBM33, RBM41, RCOR3, RDH12, RET, RMND5A, RNASEH2C, RNF130, ROR1, RPLP0, RPS11, RPS4X, RRN3, RUNDC1, SACM1L, SATB2, SAV1, SCAF8, SEC11A, SENP2, SERPINB1, SERPINB13, SGMS2, SH3PXD2A, SHCBP1, SLC25A46, SLC26A2, SLC30A4, SMS, SNW1, SNX5, SORBS2, SPC25, SPP1, SQSTM1, STAM, STAT6, STK3, STMN4, STX18, SUOX, SYNRG, SYT11, SYT12, SYT13, TAX1BP1, TBK1, TBL3, TBX15, TCN2, TEX9, TGFB1, THBS1, TINAGL1, TM2D3, TMEM106B, TMEM126B, TMEM26, TMEM67, TMX3, TNFAIP3, TNS4, TRAFD1, TREML2, TRIM59, TROAP, TRPM1, TSPYL1, TSPYL2, TWSG1, TXNRD1, UBE2T, UBE2W, UBE2Z, UBE4B, UBP1, ULK1, UNC5C, USP45, USP47, USP8, USPL1, VANGL1, VGLL4, VMP1, VXN, WDR35, WDR36, WDR75, WNT7B, ZBED6, ZBTB38, ZDHHC2, ZEB1, ZEB2, ZMYM6, ZNF354B, ZNF358, ZNF423, ZNF507, ZNF786, ZNF800, ZNRD2
Column: mmc2.xlsx-Sheet1-Unnamed_2
Caption: Supplementary Table S2DC characteristic genes for different gene sets

Genes (2264): AAMDC, ABCA1, ABCA5, ABCF1, ABCG2, ABHD14A, ABI1, ABTB3, ACAN, ACAP2, ACIN1, ACO1, ACSF2, ACSL1, ACSS3, ACTA2, ACTB, ACTC1, ACTG1, ACTG2, ACTN2, ACTN4, ACTR2, ACVR1B, ACVR2A, ADAM10, ADAM17, ADAM22, ADAM33, ADAMTS1, ADAMTS12, ADAMTS15, ADAMTS18, ADAMTS4, ADAMTS9, ADAMTSL3, ADCY6, ADD3, ADGRA3, ADGRE5, ADGRG1, ADGRL2, ADK, ADM, ADRM1, AEBP1, AFAP1, AFAP1L2, AFDN, AFF1, AFF4, AFTPH, AGAP1, AGFG1, AHCTF1, AHNAK, AHSG, AIDA, AIG1, AJAP1, AJUBA, AK8, AKAP12, AKAP8L, AKAP9, AKIRIN1, AKIRIN2, AKR1B1, AKT3, ALAS2, ALCAM, ALDH1A3, ALDH4A1, ALDH6A1, ALMS1, ALPL, ALX4, AMOTL1, ANGPTL1, ANK2, ANKLE2, ANKRD40, ANKRD50, ANKRD66, ANLN, ANP32E, ANPEP, ANTXR1, ANXA1, ANXA13, ANXA3, ANXA5, AOPEP, AP1AR, AP2S1, AP3D1, AP5B1, APC, APCDD1, APCDD1L, API5, APIP, APOD, APOE, APOOL, APP, APPL2, AQP4, AQR, ARAP2, ARB2A, AREG, ARFGAP3, ARFGEF1, ARFIP1, ARGLU1, ARHGAP18, ARHGAP29, ARHGAP35, ARHGAP42, ARHGAP5, ARHGAP6, ARHGDIB, ARHGEF12, ARHGEF19, ARHGEF25, ARHGEF28, ARHGEF40, ARID5B, ARL4A, ARPC1B, ARPC5, ARRDC3, ASAH1, ASB9, ASCC3, ASH1L, ASIP, ASPH, ASPM, ASPN, ASS1, ASTN2, ATAD2, ATAD2B, ATF2, ATF3, ATF4, ATF7IP, ATG14, ATG5, ATL2, ATL3, ATM, ATN1, ATOH8, ATOSA, ATP11B, ATP1A1, ATP1B1, ATP2A2, ATP2B1, ATP5F1B, ATP5F1C, ATP5MC3, ATP5PB, ATP6V0A1, ATP6V1C2, ATP6V1G1, ATP7A, ATP8B1, ATRN, ATRX, ATXN7L3, ATXN7L3B, AUH, AURKA, AURKB, AZIN1, B4GALT1, BAALC, BACH1, BAG3, BAIAP2, BAIAP2L1, BAMBI, BARX2, BASP1, BAZ1A, BAZ1B, BCAM, BCAP29, BCAR3, BCAT2, BCL11A, BCL11B, BCL2L12, BCL3, BCL6, BCL7C, BCLAF1, BCLAF3, BCO2, BCS1L, BDP1, BEND5, BET1, BEX5, BGN, BHLHE40, BHLHE41, BICD2, BIN1, BIRC6, BLTP1, BLTP3B, BMP2K, BMP3, BMP4, BMP7, BMPR1A, BMPR1B, BMPR2, BNC1, BNC2, BPHL, BPTF, BRAP, BRCA1, BRCA2, BRD8, BRSK2, BTAF1, BTBD7, BTG1, BUB1, BUB1B, BUD23, BZW1, C1GALT1, C1QTNF2, C1QTNF5, C1QTNF7, C1R, C1S, C21orf91, CA11, CA2, CAAP1, CACNA2D1, CAD, CADM1, CADM3, CALB2, CALD1, CALM2, CALML4, CALML5, CALR, CALU, CAMK1, CAMK2B, CAMK2N1, CAMSAP1, CAND1, CANX, CAP2, CAPN1, CAPN6, CAPRIN1, CAPZA2, CARD11, CARS2, CASP14, CAST, CAV1, CAVIN1, CBLN4, CBX4, CCDC117, CCDC171, CCDC18, CCDC47, CCDC50, CCDC6, CCDC69, CCDC80, CCDC88A, CCK, CCL20, CCN1, CCN2, CCN3, CCNB2, CCND1, CCNG2, CCNI, CCNL1, CCNL2, CCPG1, CCS, CCSER2, CD109, CD164L2, CD2AP, CD44, CD82, CDC37, CDC42BPA, CDC42EP3, CDC42EP5, CDC50A, CDC73, CDCA2, CDCA3, CDCA7L, CDCA8, CDCP1, CDH1, CDH13, CDH2, CDH6, CDH7, CDK1, CDK12, CDK19, CDK5RAP2, CDKN1A, CDKN1B, CDKN1C, CDKN2AIP, CEBPD, CEBPG, CEBPZ, CELF2, CELSR2, CENPB, CENPE, CENPF, CENPK, CENPN, CENPU, CENPW, CEP290, CEP295, CEP350, CEP70, CEP72, CERS3, CERT1, CFAP54, CFAP69, CFD, CFTR, CGNL1, CHCHD1, CHCHD10, CHD1, CHD3, CHD4, CHD5, CHD7, CHD8, CHD9, CHGA, CHI3L1, CHL1, CHML, CHMP5, CHN1, CHST2, CHST8, CIB1, CIDEA, CILK1, CILP, CILP2, CITED1, CIZ1, CKAP2, CKAP2L, CKAP5, CKB, CLCA2, CLCN3, CLDN1, CLDN10, CLDN4, CLDND1, CLEC3B, CLINT1, CLIP1, CLK1, CLK4, CLMN, CLMP, CLSPN, CLSTN1, CLTC, CMBL, CMTM8, CMYA5, CNFN, CNKSR2, CNKSR3, CNMD, CNN1, CNN3, CNOT10, CNRIP1, CNTN1, COBLL1, COCH, COL11A1, COL12A1, COL13A1, COL14A1, COL15A1, COL16A1, COL17A1, COL1A1, COL1A2, COL24A1, COL25A1, COL28A1, COL4A1, COL4A2, COL5A3, COL6A2, COL6A3, COL8A1, COLEC12, COLGALT1, COPB2, COPE, COPG1, COPS2, COPS6, CORO1A, COTL1, COX5B, COX6B2, COX7A1, CP, CPEB4, CPED1, CPNE2, CPNE3, CPO, CPSF6, CPXM1, CPXM2, CRABP1, CRABP2, CREBRF, CRELD2, CRISPLD2, CROT, CRYAB, CRYBG1, CRYBG3, CRYM, CSAD, CSE1L, CSGALNACT1, CSNK1G3, CSNK2A2, CSNK2B, CSRP2, CST3, CST6, CSTA, CTDSPL2, CTHRC1, CTNNA1, CTNNAL1, CTNNB1, CTNND1, CTSC, CTSF, CTSK, CTSV, CTTNBP2, CUEDC2, CUL3, CUL4B, CUL5, CUX1, CWF19L2, CXCL10, CXCL14, CXCR4, CXXC5, CYB5A, CYFIP1, CYLD, CYP1B1, CYP26B1, CYP39A1, CYP4V2, CYP51A1, CYTH1, CYTL1, DAAM1, DAB1, DAB2, DACH1, DAPL1, DARS1, DBF4, DBN1, DBP, DCLK3, DCN, DCP2, DCTN2, DCUN1D1, DDAH1, DDIT3, DDR1, DDX1, DDX17, DDX31, DDX46, DDX5, DECR1, DEK, DEPDC1, DEPDC1B, DEPP1, DERL3, DES, DEUP1, DGKZ, DHRS3, DHX15, DHX36, DHX40, DHX57, DHX9, DIAPH3, DIPK1C, DIPK2A, DKK1, DKK3, DLC1, DLD, DLGAP5, DLK1, DLK2, DLL1, DLX2, DLX4, DLX5, DMXL1, DNAJB4, DNAJB5, DNAJC15, DNAJC21, DNAJC3, DNLZ, DNM3, DNPEP, DNPH1, DNTTIP2, DOCK1, DOCK7, DOCK8, DOCK9, DOK5, DPEP1, DPP7, DPP8, DPYSL3, DRAP1, DSC1, DSC3, DSEL, DSG1, DSG2, DSG3, DSP, DST, DTWD1, DUSP1, DUSP26, DUSP4, DUSP6, DYNC1LI1, DYNC1LI2, DYNC2H1, DYNC2LI1, E2F2, E2F5, ECE1, ECHDC1, ECM2, ECRG4, ECT2, EDIL3, EDN2, EDN3, EDNRA, EDNRB, EEA1, EEF1B2, EEF1D, EFHD1, EFNB1, EFNB2, EFR3A, EFTUD2, EGFLAM, EGFR, EGLN2, EGR1, EGR3, EHF, EIF1, EIF1AX, EIF2AK3, EIF2S3B, EIF3B, EIF3H, EIF3K, EIF4A1, EIF4A2, EIF4G3, EIF4H, EIF5, ELAVL4, ELF1, ELF2, ELL2, ELMO3, ELOVL6, ELOVL7, EMG1, EMP1, EMP2, EMP3, EMX2, ENDOD1, ENPEP, ENPP5, ENTPD3, ENY2, EPAS1, EPB41, EPB41L1, EPB41L3, EPC1, EPC2, EPCAM, EPHA4, EPHA7, EPHB6, EPM2AIP1, EPN2, EPS15, EPS8, EPS8L2, EPSTI1, ERBIN, ERCC6, ESCO1, ESCO2, ESF1, ESRP1, ETF1, ETNK1, ETS2, ETV6, EVA1B, EVI2B, EVI5, EVPL, EXOC5, EXOC6, EXPH5, EXT1, EYA2, EZH1, EZR, F11R, F13A1, F2R, F2RL2, F3, FA2H, FABP9, FADS1, FAM13C, FAM3C, FAM76B, FAM81A, FAM91A1, FAR1, FASN, FAT1, FAT4, FBL, FBLN1, FBLN7, FBN2, FBXL17, FBXL5, FBXO11, FBXO30, FBXO32, FCHO2, FER, FERMT1, FERMT2, FEZ2, FGD6, FGF10, FGF7, FGF9, FGFR1, FGFR2, FGFR3, FGGY, FGL2, FH, FHL3, FILIP1, FILIP1L, FKBP11, FKBP3, FKBP7, FLNA, FMNL3, FMO2, FMR1, FN1, FNBP1, FNBP1L, FNBP4, FNDC1, FNDC3A, FNDC3B, FNDC5, FOS, FOSB, FOSL2, FOXO1, FREM1, FRYL, FRZB, FST, FSTL1, FUT8, FXR1, FXYD6, FZD10, FZD3, FZD6, FZD7, G2E3, GAB1, GABRE, GADD45B, GADD45G, GAL, GALK1, GAP43, GATA3, GATAD2A, GATM, GBE1, GBP5, GCC2, GDE1, GDF10, GEM, GET3, GFPT1, GFRA1, GFRA2, GGT5, GHITM, GHR, GJA1, GKAP1, GLB1, GLG1, GLI1, GLOD4, GLT8D2, GLTP, GNAI3, GNAO1, GNB2, GNG11, GNMT, GNPTAB, GNS, GOLGA4, GOLIM4, GOLM2, GPATCH2L, GPBP1, GPC3, GPC4, GPCPD1, GPM6A, GPM6B, GPNMB, GPR37, GPR83, GPR87, GPRC5D, GPSM2, GPX1, GRIA1, GSN, GSPT1, GSR, GSTA4, GSTM3, GTF2I, GTF3C3, H1-0, H1-1, H1-2, H1-3, H1-4, H1-5, H2AC20, H2AC6, H2AJ, H2AZ1, H2AZ2, HADHA, HAGHL, HAND2, HAPLN1, HAPLN3, HBEGF, HBP1, HCCS, HCFC2, HDGF, HDGFL3, HDLBP, HEBP2, HECTD1, HELLS, HERPUD1, HES1, HEY1, HEY2, HHIP, HIF1A, HIPK1, HIPK3, HIVEP1, HIVEP2, HJURP, HK1, HLA-DRB3, HLTF, HMBOX1, HMGCR, HMGCS1, HMMR, HMOX1, HNMT, HNRNPA2B1, HNRNPAB, HNRNPD, HNRNPH1, HNRNPK, HNRNPM, HNRNPR, HNRNPU, HOOK1, HOOK3, HOXA1, HOXA7, HOXC13, HP1BP3, HPF1, HS3ST3B1, HS3ST6, HSD17B12, HSD17B2, HSF2, HSP90AB1, HSP90B1, HSPA13, HSPA4L, HSPA5, HSPA6, HSPA8, HSPB1, HSPB8, HSPH1, HTATIP2, HTRA1, HUWE1, IARS1, ICA1, ICE2, ID1, ID3, ID4, IDH3G, IER2, IER3, IER5L, IFI6, IFNGR1, IFRD1, IFT38, IFT54, IFT81, IGF1, IGF2, IGF2R, IGFBP2, IGFBP3, IGFBP4, IGFBP5, IGFBP6, IGFBP7, IGSF10, IGSF21, IGSF8, IL17B, IL18, IL20RA, IL20RB, IL6ST, IMMT, IMPDH2, ING2, INHBA, INHBB, INKA1, INKA2, IPO7, IQGAP1, IQGAP2, IREB2, IRF2BP2, IRX1, IRX3, IRX4, IRX5, ISM1, ISYNA1, ITCH, ITGA1, ITGA2, ITGA6, ITGA7, ITGA8, ITGA9, ITGB1, ITGB5, ITGBL1, ITIH5, ITM2B, ITPKB, ITPKC, ITPR2, ITPRID2, IVNS1ABP, JAG1, JAG2, JAK2, JAM3, JDP2, JMJD1C, JMY, JPH1, JUN, JUNB, KANSL1L, KANSL2, KAT6A, KAT6B, KAT7, KAZN, KBTBD2, KCNK7, KCTD20, KDM1A, KDM4B, KDM5B, KDM5C, KDM7A, KHDRBS1, KIDINS220, KIF11, KIF13B, KIF15, KIF18A, KIF1B, KIF20B, KIF21A, KIF22, KIF23, KIF26B, KIF27, KIF2A, KIF4A, KIF5B, KIFAP3, KITLG, KLC3, KLF10, KLF13, KLF2, KLF3, KLF4, KLF5, KLF6, KLHDC8A, KLHL9, KLK10, KLK12, KLK5, KLK7, KMT2C, KMT5A, KMT5B, KNL1, KPNA4, KPNB1, KRCC1, KRT1, KRT10, KRT14, KRT15, KRT17, KRT19, KRT25, KRT27, KRT28, KRT35, KRT4, KRT5, KRT7, KRT71, KRT77, KRT8, KRT80, KRT84, KRT85, KRTCAP3, KRTDAP, KTN1, LACTB2, LAMA2, LAMA3, LAMA4, LAMB1, LAMB2, LAMB3, LAMC1, LARGE2, LARP4, LATS1, LBR, LCOR, LDHA, LEPR, LGALS1, LGALS3, LGR4, LGR5, LHX2, LIFR, LIG3, LIG4, LIMA1, LIN7C, LIN9, LIX1, LIX1L, LLGL2, LMCD1, LMNA, LMO1, LMO2, LMO7, LMX1B, LNPEP, LONP2, LOX, LPAR3, LPAR6, LRBA, LRCH3, LRIG2, LRIG3, LRP3, LRPAP1, LRRC1, LRRC4C, LRRFIP2, LRRK2, LRRTM2, LSAMP, LSM14A, LSM7, LSR, LTBP1, LTN1, LUC7L3, LUM, LURAP1L, LVRN, LY86, LYNX1, LYPD1, LYPD2, LYPD6B, LYSMD3, LYST, LZIC, MAB21L4, MACF1, MACROD1, MACROH2A1, MAGED2, MAGEL2, MAGI1, MAGT1, MALT1, MAN2A1, MAP1A, MAP1LC3A, MAP3K1, MAP4, MAP7, MAP9, MAPK1, MAPK13, MAPK3, MAPK6, MAPKAP1, MAPRE2, MARCHF2, MARCHF7, MARCKS, MARK1, MARK2, MAST2, MAT2B, MB21D2, MBD2, MBNL1, MBOAT1, MCCC2, MCL1, MCM3, MCM5, MCM6, MCM7, MCMBP, MDFI, MDFIC, MDH2, MED13, MED13L, MED21, MEF2A, MEGF11, MEOX2, METRNL, METTL9, MEX3C, MEX3D, MFAP1, MFAP4, MFAP5, MGAT5, MGP, MIA3, MIB1, MICAL1, MIER1, MIER3, MIF, MIS18BP1, MKRN2, MKX, MLANA, MLLT3, MMP1, MMP14, MMP16, MMP2, MMP23B, MNAT1, MNS1, MOCS2, MORC3, MOSPD2, MOXD1, MPDZ, MPZL1, MPZL2, MRAS, MREG, MRGPRF, MRPL11, MRPL14, MRPL17, MRPL24, MRPL58, MRPL9, MRPS23, MRPS24, MSH2, MSL1, MSN, MST1, MSTO1, MSX1, MT-ATP6, MT-CO1, MT-CO2, MT-CO3, MT-CYB, MT-ND1, MT-ND2, MT-ND3, MT-ND4, MT-ND4L, MT-ND5, MT-ND6, MT2A, MT3, MTA3, MTBP, MTCL1, MTMR2, MTREX, MTSS2, MTUS1, MUC15, MXRA5, MXRA8, MYC, MYCBP2, MYEF2, MYH10, MYH9, MYL12A, MYL6B, MYLIP, MYLK, MYNN, MYO10, MYO1B, MYO1D, MYO6, MYSM1, N4BP2, N4BP2L1, NAA38, NAALADL2, NAB1, NAF1, NAGK, NANS, NAPRT, NASP, NAV2, NAV3, NAXE, NBEA, NBEAL1, NBR1, NCAM1, NCAPD2, NCAPG, NCBP3, NCF1, NCKAP1, NCKAP5, NCOA3, NCOR2, NDC80, NDE1, NDEL1, NDFIP1, NDNF, NDRG2, NDRG4, NDST3, NDUFA13, NDUFA8, NDUFAF5, NDUFB2, NDUFB3, NDUFB4, NDUFB5, NDUFB7, NDUFS3, NDUFS6, NECTIN1, NECTIN3, NEDD4L, NEIL3, NEK2, NENF, NES, NET1, NEXN, NFAT5, NFE2L1, NFE2L3, NFIX, NFKBIA, NFYB, NGLY1, NHLRC2, NHS, NIBAN1, NID1, NIFK, NIPBL, NKD1, NKD2, NLN, NMD3, NOTCH2, NOTCH3, NOVA1, NOXA1, NPAT, NPDC1, NPFF, NPNT, NPPB, NPPC, NPTN, NPTX2, NPY1R, NR1D2, NR2F2, NR4A1, NR4A2, NR4A3, NRBP1, NRBP2, NRG2, NRK, NRP1, NRP2, NRXN2, NSD1, NT5DC1, NT5DC2, NT5E, NTN1, NTPCR, NTRK2, NTRK3, NUB1, NUCB1, NUDCD1, NUDT12, NUDT14, NUDT2, NUF2, NUFIP2, NUMB, NUMBL, NUP58, NUP98, NUPR1, NUSAP1, OBI1, OCIAD1, OCIAD2, ODR4, OGA, OGN, OLFML2A, OLFML3, OMD, OPA1, OPHN1, OS9, OSBPL8, OSR2, OSTF1, OSTM1, OTOR, OXR1, OXSR1, PACSIN2, PACSIN3, PAFAH1B1, PAFAH1B3, PAK1, PAK2, PALMD, PAM, PAPLN, PAPOLG, PAPPA2, PAPSS1, PARD3B, PARD6B, PARG, PARK7, PARM1, PARP1, PARP8, PATJ, PAWR, PAXBP1, PBX1, PBXIP1, PCBD1, PCBD2, PCDH18, PCDH7, PCDHGC4, PCF11, PCM1, PCOLCE, PCOLCE2, PCSK1, PCSK1N, PCSK5, PCSK6, PDAP1, PDCD4, PDCD5, PDCL, PDE1C, PDE4B, PDE4D, PDE5A, PDE7B, PDGFA, PDGFRA, PDGFRL, PDIA3, PDIA4, PDIA6, PDK4, PDLIM5, PDS5B, PDZD8, PDZK1IP1, PDZRN3, PEBP4, PENK, PERP, PEX19, PFKP, PGLYRP1, PGM5, PGRMC1, PHF3, PHF6, PHGDH, PHLDB2, PICALM, PID1, PIGK, PIK3C2A, PIK3C2G, PIK3C3, PIK3CA, PIK3CB, PIK3R1, PIM3, PIP4K2C, PITX2, PKDCC, PKM, PKN1, PKN2, PLA2G7, PLA2R1, PLAC9, PLAU, PLAUR, PLBD1, PLCB4, PLCD1, PLCE1, PLCH2, PLEC, PLEKHA7, PLEKHO1, PLIN2, PLK2, PLP1, PLS3, PLTP, PLVAP, PLXDC2, PMEPA1, PMP22, PNN, PNRC1, POFUT2, POGLUT3, POLD2, POLDIP3, POLR2B, POLR3F, POPDC1, POSTN, POU1F1, PPA1, PPA2, PPFIBP2, PPHLN1, PPIB, PPIL4, PPIP5K2, PPL, PPP1CB, PPP1CC, PPP1R12A, PPP1R13B, PPP1R14C, PPP1R1A, PPP2R2A, PPP2R2B, PPP2R3A, PPP4R3A, PPP4R3B, PPP6R3, PRC1, PRCP, PRDM1, PRDM2, PRDX4, PREP, PREX1, PREX2, PRKAR2A, PRKAR2B, PRKCA, PRKCI, PROM2, PROS1, PROSER2, PRP4K, PRPF39, PRPF6, PRR11, PRRC2B, PRRG4, PSEN2, PSMA5, PSMA7, PSMB2, PSMB3, PSMB5, PSMC2, PSMC3, PSMD12, PSMD2, PSMD6, PSMD8, PSME1, PSME2, PSMG1, PSPC1, PSPH, PSRC1, PTBP2, PTCH1, PTGER2, PTGFR, PTH1R, PTHLH, PTOV1, PTPMT1, PTPN11, PTPN13, PTPN14, PTPN3, PTPN4, PTPRD, PTPRE, PTPRG, PTPRZ1, PTTG1IP, PURA, PVRIG, PWWP2A, PXDN, PYCR1, PYGL, QKI, QPCT, QSER1, RAB11FIP1, RAB18, RAB20, RAB21, RAB25, RAB31, RAB5A, RAB6A, RAB8A, RAD21, RAI14, RALA, RALBP1, RALGAPA1, RALGAPA2, RALY, RAMP1, RAMP2, RANBP1, RANBP2, RANBP6, RAP1B, RARG, RARRES2, RASGEF1B, RASGRF1, RASL11A, RASL11B, RASSF7, RASSF8, RASSF9, RB1, RBBP7, RBBP8, RBFOX2, RBM12B, RBM3, RBM4, RBM6, RBMS2, RBP1, RBP2, RBPJ, RC3H2, RCAN2, RDH10, REC8, REEP3, REEP4, REL, RELN, RERE, RESF1, RETREG1, REV3L, RFTN1, RFTN2, RFX4, RFX7, RFXAP, RGMA, RGS1, RGS10, RGS12, RGS16, RGS17, RGS22, RGS4, RHBDD2, RHEB, RHNO1, RHOA, RHOV, RHPN2, RICTOR, RIF1, RIOK3, RIPK2, RIPOR2, RIT1, RLBP1, RLF, RND1, RNF128, RNF13, RNF144A, RNF149, RNF168, RNF180, RNF19A, RNF19B, RNF217, RNF8, RNMT, RNPC3, ROCK1, ROCK2, RORA, RPAP2, RPL10A, RPL11, RPL17-C18orf32, RPL18, RPL22, RPL26, RPL27, RPL28, RPL32, RPL8, RPP38, RPS10, RPS15A, RPS16, RPS18, RPS19, RPS20, RPS27A, RPS3, RPS8, RPSA, RRAGB, RRM2, RRP8, RSF1, RSL24D1, RSPO2, RSPO3, RSRC2, RSRP1, RTN4, RTRAF, RUFY1, RUNX2, RUNX3, RUVBL1, RXRG, RYBP, RYK, S100A10, S100A11, S100A2, S100A4, S100A8, SACK1B, SACK1D, SACK1H, SALL4, SAMM50, SAR1B, SARAF, SAT1, SAT2, SATB1, SBDS, SBNO1, SBSN, SCAF11, SCAMP1, SCAMP5, SCEL, SCG3, SCOC, SCP2, SCPEP1, SCUBE2, SCUBE3, SDC2, SDC4, SDCBP, SDR16C5, SEC61A1, SECISBP2L, SEL1L, SEL1L3, SELENBP1, SEMA3A, SEMA3C, SEMA3D, SEMA3E, SEMA4B, SENP6, SENP7, SEPTIN7, SEPTIN9, SERF2, SERINC1, SERINC2, SERINC5, SERP1, SERPINA1, SERPINA12, SERPINB5, SERPINE1, SERPINE2, SERPINF1, SERPING1, SERPINH1, SERTAD4, SESN1, SESN3, SF1, SF3B1, SFN, SFR1, SFRP1, SFRP2, SGCB, SGCE, SGK1, SGK3, SGMS1, SGO1, SGO2, SGPP2, SH3D19, SH3GL3, SH3GLB1, SHH, SHISA3, SHOC2, SHOX2, SHPRH, SHTN1, SIPA1L1, SIRT1, SIRT7, SIVA1, SKAP2, SKIC3, SLAIN2, SLC16A11, SLC16A2, SLC16A7, SLC22A17, SLC25A13, SLC25A24, SLC25A25, SLC25A27, SLC25A3, SLC25A33, SLC25A5, SLC27A5, SLC2A3, SLC30A1, SLC30A9, SLC35G1, SLC38A1, SLC39A10, SLC39A8, SLC40A1, SLC44A1, SLC6A17, SLC6A6, SLC7A10, SLF2, SLK, SLTM, SMAD2, SMAD7, SMAP1, SMARCA2, SMARCAD1, SMARCC1, SMARCC2, SMC2, SMC4, SMCHD1, SMG1, SMNDC1, SMOC1, SMOC2, SMPD2, SMU1, SNAI1, SNAI2, SNAPC1, SNCA, SNCAIP, SND1, SNRK, SNRNP200, SNRNP40, SNRPB, SNRPD3, SNRPN, SNTB2, SNX1, SNX29, SNX4, SNX9, SOCS2, SOCS3, SORL1, SOS1, SOS2, SOST, SOSTDC1, SOX18, SOX2, SOX4, SOX6, SOX9, SP3, SPAG9, SPARC, SPARCL1, SPATA6, SPC24, SPDL1, SPEF2, SPEN, SPINK5, SPINT1, SPINT2, SPON1, SPON2, SPRED1, SPRYD3, SPTAN1, SPTBN1, SPTY2D1, SRBD1, SREBF2, SREK1IP1, SRFBP1, SRGAP1, SRI, SRPK1, SRPRA, SRRM1, SRRM2, SRSF11, SRSF7, SSRP1, ST14, ST6GALNAC4, STAG1, STAG2, STAM2, STAMBPL1, STARD10, STAT1, STAT3, STAT5B, STAU2, STK17A, STK24, STK26, STK38L, STK39, STON2, STRN, STRN3, STT3B, STX7, STXBP3, STXBP6, SUB1, SUCLG2, SULF2, SULT2B1, SUPT16H, SUPT6H, SUZ12, SWAP70, SYAP1, SYDE2, SYF2, SYNCRIP, SYNE1, SYNE2, TAC1, TAF10, TAFA4, TALDO1, TAMALIN, TANC1, TARDBP, TASOR, TBC1D14, TBCA, TBCB, TBL1XR1, TBX3, TCF12, TCF25, TCF4, TDG, TENM3, TENM4, TERF2, TES, TESC, TET1, TET2, TFAM, TFAP2A, TFAP2B, TFDP2, TFPI2, TFPT, TGFB2, TGFB3, TGFBI, TGFBR1, TGIF1, THAP12, THBS2, THBS4, THEM5, THSD1, TIAL1, TIAM1, TIMP1, TIPARP, TJP1, TLE1, TLE3, TLE4, TLE5, TLK2, TLN1, TLN2, TM4SF1, TM7SF2, TM9SF2, TM9SF3, TMCC3, TMED10, TMEFF1, TMEM114, TMEM132C, TMEM14A, TMEM154, TMEM160, TMEM165, TMEM178A, TMEM238, TMEM35A, TMEM41B, TMEM87A, TMEM87B, TMOD3, TMPO, TMTC3, TMX4, TNC, TNFAIP6, TNFSF4, TNIK, TNKS, TNKS2, TNMD, TNNI1, TNNI3, TNPO1, TNRC6B, TOB1, TOP1, TOP2A, TOP2B, TOPBP1, TOPORS, TOX, TOX3, TOX4, TP53, TP53INP2, TP63, TP73, TPM1, TPM2, TPM3, TPMT, TPR, TPX2, TRAPPC8, TRIB1, TRIB2, TRIM23, TRIM24, TRIM28, TRIM29, TRIM36, TRIP11, TRIP6, TRPC4AP, TRPM7, TRPS1, TSC22D1, TSHZ3, TSLIG3B, TSPAN11, TSPAN15, TSPAN17, TSPAN18, TSPAN3, TSPAN5, TSPAN6, TSPAN7, TSPAN9, TST, TTC21B, TTC3, TTK, TTLL1, TTLL7, TTYH2, TTYH3, TUBA1A, TUBA1B, TUBA4A, TUBB, TUBB2A, TUBB2B, TUBB4B, TUBGCP3, TUSC3, TUT4, TWF1, TXN, TXNIP, TXNL1, U2AF1, UACA, UBASH3B, UBB, UBC, UBE2A, UBE2Q1, UBE2Q2, UBE2S, UBL4A, UBQLN1, UBR1, UBR3, UBR5, UBTF, UBXN2A, UBXN4, UCHL1, UHMK1, UHRF1, UHRF2, UIMC1, UNG, UPF1, UPF2, UQCC2, UQCRQ, USF3, USP14, USP15, USP16, USP24, USP25, USP34, USP46, USP48, USP53, USP6NL, USP9X, UST, UTP11, UTRN, UVRAG, VAPA, VAT1L, VAV3, VCAN, VCL, VDR, VEGFA, VEGFB, VEZF1, VIM, VLDLR, VPS13A, VPS13C, VPS13D, VPS26A, VPS41, VPS50, VPS54, VSIG8, VSNL1, VSTM2L, WAPL, WDR19, WDR33, WDR43, WDR44, WDR45B, WDR48, WDR76, WFDC1, WFDC2, WIF1, WLS, WNT10A, WNT16, WNT5A, WRNIP1, WSB1, WWC2, WWC3, XPO1, XPOT, XRCC4, XRN1, YBX3, YEATS2, YES1, YIF1B, YTHDC1, YWHAG, YWHAH, YWHAZ, YY1, ZBTB1, ZBTB20, ZBTB41, ZBTB44, ZBTB7C, ZC3H7A, ZC3HAV1L, ZCCHC14, ZCCHC7, ZCCHC9, ZFC3H1, ZFHX3, ZFP36L1, ZFYVE16, ZFYVE9, ZIC3, ZKSCAN1, ZMAT2, ZMIZ1, ZMYM1, ZMYM2, ZMYM4, ZMYND11, ZNF106, ZNF148, ZNF207, ZNF277, ZNF292, ZNF326, ZNF34, ZNF385D, ZNF395, ZNF536, ZNF618, ZNF644, ZNF655, ZNF704, ZNF750, ZNF804A, ZNF827, ZRANB1, ZSCAN2
Column: mmc2.xlsx-Sheet1-Unnamed_3
Caption: Supplementary Table S2DC characteristic genes for different gene sets

Genes (336): ABCD4, ABHD5, ACAA2, ACAD9, ACADVL, ACKR4, ACOT9, ACSBG1, ACTG1, ACTR3, ADIPOR1, ADRB2, AGR3, AGRP, AHNAK2, AJUBA, ALS2CL, ANG, ANGPTL4, ANO1, ANXA1, ANXA2, ANXA7, ANXA8, APOC1, ARHGAP1, ARHGAP25, ARL4A, ARPC5, ASAH1, ASPG, ATF3, ATOSB, ATP6V1E1, BARX2, BBOX1, BCL10, BTG2, CALCOCO1, CAPG, CAPN1, CAPNS2, CAPZB, CAT, CAV2, CAVIN3, CBLC, CBS, CCER2, CCN1, CD109, CD5, CDC42EP5, CDH13, CDKN1A, CEBPA, CFAP57, CHDH, CHL1, CHMP1A, CHMP4C, CIB2, CIDEA, CISD3, CISH, CITED2, CLDN1, CLU, CNKSR1, CNPPD1, CPNE8, CPXM2, CRIP1, CRYBG2, CTSD, CTSH, CWH43, CYP4B1, DEFB1, DGKA, DHRS3, DHX32, DNAJB1, DOK4, DPP4, DSC3, DST, DSTN, DTX2, DUSP1, DUSP22, DYNLT3, ECH1, ECI2, EFNA3, EGR1, EGR2, ELMO3, EMP1, EPHB6, EPHX3, F2RL1, FAM234A, FBXO32, FBXO6, FHL2, FOS, FOXN3, FST, FSTL3, FXYD3, GABARAP, GADD45B, GALNT18, GARIN4, GAS7, GATA3, GJB3, GJB4, GLO1, GLUL, GNA14, GPR160, GPR87, GPT, GRHL1, GSN, GSTM1, H1-2, HADH, HERPUD1, HSDL2, HSPA1A, HSPA4L, HSPB1, HTRA1, IDH2, IER2, IER3, IFI27, IFITM10, IFNGR1, IGSF3, IL1R2, IL1RN, IL20RB, IL22RA2, IL34, IL36RN, IL6R, INKA2, IRX4, ITM2B, ITPKC, JUN, JUNB, JUND, JUP, KIF26A, KLC3, KLF10, KLF2, KLF6, KLK10, KLK11, KLK5, KRT17, KRT32, KRT7, KRT79, LAMB3, LAMP2, LAMTOR4, LGALS3, LGALS8, LGALS9, LIFR, LIMK2, LMNA, LPCAT3, LY6D, LY6S, LY96, LYPD3, MALL, MAP1LC3B, MAPKAPK3, MCC, MINDY2, MNMIP1, MST1R, MYL6, NBL1, NFKBIZ, NIPAL2, NOP53, NPC2, NR4A1, NRAS, NTF3, NUAK1, NUAK2, NUDT17, NUPR1, OCIAD2, OPLAH, OSBPL1A, OSBPL5, OVOL1, P2RY1, PARP10, PDCD6, PDLIM2, PDLIM4, PERP, PGAP4, PHLDB3, PIM3, PINK1, PKP3, PLA2G2F, PLBD1, PLCD1, PLEK2, PLEKHG6, PLET1, PLPP2, PLTP, PMAIP1, POF1B, POU3F1, PPP1R13L, PPP1R14A, PPP1R14C, PPP3CA, PRLR, PRR13, PSAP, PSAPL1, PTGER4, PTGR1, PTHLH, RAB25, RAB32, RAB40C, RAPGEFL1, RARRES1, RASGRP1, RASSF10, RDH14, REEP4, REEP5, RGMA, RGN, RHOD, RIN2, RIPK4, RNASE4, RNF208, RORC, RP9, RTKN, RTN2, S100A14, S100A16, SACK1A, SACK1H, SBSN, SCEL, SCP2, SDC4, SDR16C5, SEC14L2, SELENOP, SEMA4B, SFXN3, SGPP1, SLC22A4, SLC2A5, SLC31A2, SLC44A2, SLC66A2, SLC6A6, SMIM14, SOCS3, SOSTDC1, SPSB2, SPTBN2, SPTLC3, SQSTM1, STAT3, STOM, SULT2B1, SYTL1, TAF13, TAGLN2, TAPBP, TAX1BP3, TCP11L2, TEPSIN, TGFBI, TJAP1, TMED3, TMEM184A, TMEM40, TMEM43, TMEM65, TMEM9B, TMPRSS13, TNC, TNFRSF12A, TNFRSF4, TNIP2, TNK1, TNS4, TOB1, TPD52L2, TPPP, TPPP3, TRIM29, TRPM1, TSC22D3, TSHZ2, TSPO, TXNIP, USE1, VAMP8, VSNL1, XDH, XPC, YPEL3, YPEL5, ZBTB7B, ZBTB7C, ZC3HAV1, ZFP36
Column: mmc4.xlsx-Sheet_1-Sheet_1_All_cell_type_specific_signature_genes
Caption: Supplementary Table S4IRS and HS characteristic gene comparison between goats and mice

Paper: PMC8864196 (part 1 of 4)
